Source: Rummagene, which extracts columns of genes from supplementary tables. Genes are given as human symbols even where the study used another organism, and not in the table's order.

Genes (20): PIAS2, SENP7, UBA2, PIAS4, SENP6, SAE1, SUMO2, UBE2I, SUMO3, SENP1, SENP5, SUMO4, SENP2, CBX4, PIAS3, TRIM27, SENP8, SENP3, PIAS1, SUMO1
Column: jcav11p6823s1.xlsx-Table_S1-SNV_frequency_of_SUMOylation_regulators_in_33_cancer_types; jcav11p6823s1.xlsx-Table_S2-CNV_amplification_frequency_of_SUMOylation_regulators_across_33_cancer_types; jcav11p6823s1.xlsx-Table_S3-CNV_deletion_frequency_of_SUMOylation_regulators_across_33_cancer_types; jcav11p6823s1.xlsx-Table_S4-LogFCs_of_SUMOylation_regulators_across_cancer_types; jcav11p6823s1.xlsx-Table_S5-HRs_of_SUMOylation_regulators_across_cancer_types; and 1 more
Caption: Supplementary tables  Click here for additional data file

Paper: PMC7592005
